Paper: PMC5934392
Gene lists read by software from the paper's tables and supplementary files (Rummagene). Names were converted to human gene symbols, whatever the organism studied; row order is not kept.

Column: 41467_2018_4179_MOESM4_ESM.xlsx-Sheet1-Unnamed_1
Caption: S, and uncovered 299 genes with differential expression between the two clusters (Supplementary Fig. **1**)  Supplementary Data 1
Genes (250): GFPT2, HK2, MYH10, HEYL, CDS1, CPZ, OLFML2B, ELN, DHCR24, WWC1, HTRA1, FBXO32, GPNMB, BHLHE22, ANKRD35, RERG, CLDN23, MOXD1, BNC2, C1S, PLEKHA4, SLIT3, CCDC80, COMP, PLLP, LUM, TMPRSS2, CD248, PCOLCE, SOX21, COL6A3, FOXA1, LHFPL6, MAP1A, TAGLN, RSPO3, EGR2, CPXM2, BOC, IGSF9, AEBP1, FERMT2, RASL12, SFRP2, AKR1B10, THRA, MSMO1, STON1, ISM1, CTSE, C3, PDGFRL, CTSK, KCNJ8, TSPAN4, LAYN, CAVIN1, FEZ1, COX7A1, THBS1, HOXA5, GCNT1, CYP2C18, ANXA10, MEIS1, FBLN2, MUCL3, RNF150, PDGFRB, CD34, EPDR1, PRRX1, COL1A2, VILL, B3GNT6, TSHZ2, ZNF423, COL8A1, SPARC, TSPAN1, PRND, GGT5, DPYSL3, CHRDL2, RAB23, RARRES2, PHLDA3, CH25H, RGS4, APOD, OMD, CPXM1, THBS2, COL8A2, EDNRA, PLXDC2, GREM1, ID1, SSPN, CCL2, GPBAR1, CLIP3, GLT8D2, FBLN1, ANGPTL2, TSPAN9, C1QTNF5, PROS1, RAB3IL1, AQP1, GAS7, RFTN1, ACE2, MN1, NDN, CALD1, CCND2, ISLR, EPHA3, TIMP2, PGCKA1, PBX3, EFEMP1, TMEM125, FMO2, VCAN, INMT, LRRC32, OGN, FSTL1, ALDH1A3, IGFBP4, GYPC, CMTM3, SFRP4, CDH11, CLEC11A, SDCBP2, TGFB3, ITPKA, COL16A1, SELENOM, PKD2, EFEMP2, UBE2E2, C1QTNF1, SERPINF1, SYT11, RAB17, ZCCHC24, HOPX, RUNX1T1, PODN, OASL, COL6A2, SOSTDC1, BGN, SERPING1, PALM, C3orf52, FOXQ1, SULF1, VSIG1, ELOVL6, C1R, SCG5, DAB2, EMILIN1, PTGDS, SPON1, LTBP3, SPARCL1, PRICKLE1, ANTXR1, CXCL12, IGFBP7, DCN, MXRA8, THBS4, C1orf116, DDR2, PTGIS, COL14A1, SLC24A3, THY1, FAP, DKK3, SPOCK1, COL15A1, SULT1C2, NRXN2, CNN3, FMO1, PDLIM3, PLAAT2, PLA2G4C, CA2, TMEM119, SVEP1, GALE, PLPPR4, TGFB1I1, NREP, GUCY1A1, MGP, FRZB, SERPINE2, UGT2B17, SLIT2, ECM2, LRRN2, PMP22, AP1S2, MXRA7, FNDC1, COL3A1, LMO3, IL1R2, DEPP1, NQO1, RHOJ, SCRG1, AHNAK2, GPT, SMOC2, SPDEF, C1orf54, ETNK1, GASK1B, GALNT16, MMP23B, VIM, APOBEC1, RAB31, GEM, CTHRC1, TSHZ3, CNTNAP1, CXADR, EPS8L1, GOLM1, KCTD12, FA2H, HAS3, REP15, RASEF, S100P, SCARF2, FLRT2, ADTRP
